Gene lists read by software from the paper's tables and supplementary files (Rummagene). Names were converted to human gene symbols, whatever the organism studied; row order is not kept.

Genes (4): C4A, PTGDR, CD44, IKBKG
Column: 41398_2025_3315_MOESM1_ESM.pdf-7-Unnamed_0

Genes (25): TMEM123, SET, GDI2, HEY1, EEF2, SAT1, RPS3, SLC2A1, RACK1, PABPC1, IGDCC3, RPS10, RPL36A, VDAC2, COTL1, RAB5A, IGFBP2, EEF1D, HMGA1, PFN1, BSG, SYNE2, ANXA2, PNRC1, CD24
Column: 41398_2025_3315_MOESM3_ESM.pdf-0-Unnamed_0

Genes (31): METTL9, BAZ1B, PPDPF, FAU, RHEB, TCEA1, SLC25A36, BCAT1, TCEAL8, KDELR1, PDGFC, DUSP1, OXA1L, DDIT4, BST2, RPL13, SLC25A5, HNRNPA1, FTL, NR2F1, CITED2, ST13, RPL22L1, CAST, RAB11A, ZFP36L1, DARS1, CXCL14, RPL28, H1-10, RPL5
Column: 41398_2025_3315_MOESM3_ESM.pdf-1-P4HB

Genes (28): IGFBP5, PCOLCE, MYL6, RPL39, TGFB2, SIVA1, CPE, VCAN, TPM2, PIK3R1, TCEAL7, AKAP12, LTBP1, BOC, LGALS1, COL6A2, ATP5IF1, FAT4, MRC2, POSTN, FLNB, FLRT2, MT-ND1, TPBG, MT-ND5, TENM3, COL5A1, RPLP0
Column: 41398_2025_3315_MOESM3_ESM.pdf-1-AUTS2

Genes (28): LYPLA1, MYL12A, NR2F2, LIMCH1, ATP1B1, RAC1, CLIC1, RAD23A, RSF1, YWHAH, ARPC2, PKM, PGRMC2, FAM89B, CYBA, SINHCAF, HDGFL3, TXNDC12, TIMCC, HSPB1, EIF2S3, HNRNPA0, OLA1, KTN1, PRDX6, RPS3A, MTA1, NDFIP1
Column: 41398_2025_3315_MOESM3_ESM.pdf-2-FOS

Genes (26): COL1A2, PHF20L1, CD63, KIF2A, NCAM1, CCDC59, COL6A3, CDO1, KAT6B, AMOT, MT-CO3, NFIB, PGRMC1, ATN1, ADGRL3, MGST3, NFIC, DNAJC8, GLT8D2, UBN2, SNAI2, CTSK, MT-ND4, OGN, PEG10, MT-ND2
Column: 41398_2025_3315_MOESM3_ESM.pdf-2-PMEPA1

Genes (9): QPRT, OLFM2, RAI14, GTF2I, PDGFRB, HES1, RPL13A, SRGAP1, IL11RA
Column: 41398_2025_3315_MOESM3_ESM.pdf-3-RPL10

Genes (26): MT1E, KRT18, HAND1, TNNI1, MGP, RACK1, PLAGL1, HSPB6, FBLN1, EEF1D, EEF2, NHERF1, SPCS2, TNNT1, CHN1, YARS1, GUCY1A1, AQP1, FAM107B, MT2A, PDLIM1, ARID5B, KRT8, MTHFD2, CITED2, KRT19
Column: 41398_2025_3315_MOESM3_ESM.pdf-4-Unnamed_0

Genes (30): NCCRP1, SLC3A2, NUCB2, PLP2, EFNB2, WNT5B, RPL22L1, DLK1, ARG2, CLU, XPOT, LIX1, RPL28, C12orf57, AARS1, ARMCX2, SEZ6L2, JTB, TMEM88, TCEA1, FRZB, IFITM3, SERPINH1, F3, SNAI2, PPIC, RPLP2, RPS3, PDPN, RGS4
Column: 41398_2025_3315_MOESM3_ESM.pdf-5-SNHG18

Genes (30): MT-ND2, SOX4, THY1, IL11RA, MYL6, ANKRD37, MT-ND3, RPL22, EMILIN1, IGFBP4, POGLUT3, TUBA1A, PDGFRB, FOSB, DCHS1, LRRC17, OLFM2, MT-ND1, FSTL1, MT-CO1, FZD7, COL16A1, COL4A2, F2R, PLAC9, FAT4, PEBP1, LRRN3, CPE, FLRT2
Column: 41398_2025_3315_MOESM3_ESM.pdf-5-SERF2

Genes (31): CAPRIN1, GSTM3, PTH1R, PABPC4, RPL30, OSTC, RPL4, RPL36A, CEP57, STXBP6, RPL12, CCDC186, KDELR1, RPL13, UBE2E2, TPT1, EMD, RPS24, RPL14, URI1, CLTB, RPS3A, REEP3, TUBA1C, GNL3, TMED2, RPS12, PRPS2, MAN1A1, YBX3, RPN1
Column: 41398_2025_3315_MOESM3_ESM.pdf-6-AMIGO2

Genes (31): SAMD1, NBEA, BANF1, VPS13C, ADAM17, MT-ATP6, UBA52, MGST3, PRKDC, PAXX, TCF4, CYTL1, TUBB2B, UPF2, BICD2, NCAM1, MYH10, ZFHX3, IFI16, KCTD12, EGFL6, CD248, JUNB, MARCKS, AGL, COL14A1, HSBP1, PLS3, GUK1, ISLR, ABCA1
Column: 41398_2025_3315_MOESM3_ESM.pdf-6-ATP5MC2

Genes (27): TMEM47, GYPC, CREB3L1, EFNB3, RPS2, LMCD1, EXT2, DNAJC4, RRAS, RAB5A, MRPS33, MLLT3, CDC42EP1, NDUFAF2, BLVRB, RPS10, PPDPF, ACP1, SND1, YY1, IARS1, RPL34, MZT2B, SUMF2, CEBPG, FXYD5, HSPA5
Column: 41398_2025_3315_MOESM3_ESM.pdf-7-SMAD2

Genes (28): CD81, TAGLN, FASN, PDGFC, THUMPD3, RPL39, SUPT16H, TIMP2, NEXN, TIMP3, TMEM158, IFTAP, EDNRA, FAAP20, PLCXD1, JUN, TPM4, TPM3, TPM2, KRTCAP2, SDF2, CBX1, SGCD, OPA1, PDAP1, CPXM1, VIM, CCDC170
Column: 41398_2025_3315_MOESM3_ESM.pdf-7-CCND1

Genes (32): BLVRA, CDH7, ARL2BP, MORF4L1, RAB34, TIPRL, NUDT9, GHITM, RNF181, SPARC, OLA1, PPP2R2A, RPS27, FKBP10, ANP32B, RPL36AL, FAU, GOLGA4, SHMT2, NDUFV3, UBE2B, RPS28, UFM1, SAE1, RPL5, ADAR, RPS26, TCEAL4, SCYL1, RAP2A, TIMM17B, DSG2
Column: 41398_2025_3315_MOESM3_ESM.pdf-8-RPLP1

Genes (32): KHDRBS1, HEPH, FBXO45, LTBP4, RPS9, MEX3C, SON, SH3BGRL, SKIC3, ATP5F1E, LRP1, TGFBI, ATG4B, TLN2, CBX5, CHD4, JMJD8, APP, SEM1, FLNA, ITM2C, SYNC, COL26A1, HSPA1A, AMOT, LTBP1, TIMM50, RPS20, SOX11, LAMC1, FBXL7, TRRAP
Column: 41398_2025_3315_MOESM3_ESM.pdf-8-CYBRD1

Genes (27): POLR1H, CD164, MRPS18B, MRPL40, RPL32, SARAF, RPS8, LARP6, ACTN4, RPS6, NENF, PHB2, CTNNAL1, CHPF, ANAPC16, PRPF8, RPS19, GSTP1, TFPI, RPL31, SCAF11, HERPUD1, KGD4, RSL24D1, UBE2V2, TXNIP, PRDX6
Column: 41398_2025_3315_MOESM3_ESM.pdf-9-RPS5

Genes (27): ATP5IF1, ATP1B3, LIMK1, KDM6A, SVEP1, USP48, CDK9, SVIL, GLI3, GLYR1, TXN, SCUBE3, GPC6, GTF2IRD1, SNX9, PTBP3, DDX21, KIAA1549, DDX24, KIDINS220, NUAK1, TAF10, UTP3, RTL8C, STMN1, ACTB, VCL
Column: 41398_2025_3315_MOESM3_ESM.pdf-9-MALAT1

Genes (29): S100A10, IKZF4, EIF2A, SELENOS, FLOT1, FBXO2, PON2, CCNI, SLC1A5, GLG1, CAMK2N1, NKAPD1, RNF13, EVA1B, S100A13, IFNGR1, ATF4, ZNHIT1, CAST, LONP1, AP2M1, PRPS1, CAND1, CRB2, PTGDR, RHOU, DDR2, MDK, RAB11A
Column: 41398_2025_3315_MOESM3_ESM.pdf-10-NCKAP1

Genes (28): RPL18A, EID2, IMMP1L, PCDH18, SRP14, NF2, UBA1, MAP7D1, FBXW5, NDUFA2, UBXN6, UXS1, PACS2, LAPTM4B, PLEKHO1, SESN3, MYL12A, KNOP1, LSM6, LIMA1, BEX3, INSR, MT-ND4, CD63, PUM1, MAP4K4, IER5, DNAJC8
Column: 41398_2025_3315_MOESM3_ESM.pdf-10-CSTB

Genes (28): UFL1, EIF2S3, SLC2A4RG, POLR2C, ARPC2, CCT3, CALR, UQCRQ, ERGIC3, SERPINB6, EDIL3, OXA1L, RAB14, PHACTR2, RPS14, RPL35A, UBE2D3, SIAH2, LGALS3BP, ALDH9A1, SENP6, RPP25, SELENOM, ENY2, PMM1, SSR3, RPS15A, YIF1A
Column: 41398_2025_3315_MOESM3_ESM.pdf-11-GPX8

Genes (18): FNDC5, CWF19L2, ATP5ME, DNMT3A, ICE1, HMGB1, SPTBN1, TSC22D1, VASN, MXRA5, CKAP4, FAP, UBE2I, COX6C, PNN, MRPL11, DHX9, FOXJ3
Column: 41398_2025_3315_MOESM3_ESM.pdf-11-HNRNPU

Genes (28): NDUFAB1, RBPMS, PPFIBP1, MAP7D3, ATP1B1, LCMT1, CCT2, RPL9, ETFB, RPL19, NSG1, ZFYVE16, ILK, RSPO1, GNG12, TAOK1, AFDN, CMPK1, SAP18, ZFAND3, SNU13, TP53BP1, NDUFAF4, HS6ST2, GLRX5, CCDC167, GNG5, TXNDC12
Column: 41398_2025_3315_MOESM3_ESM.pdf-12-TMED10

Genes (30): RPS7, CMAS, EIF3L, PUF60, ARL3, TLK1, CSRP2, CNOT7, METTL26, EIF4EBP1, MRPL14, AP2S1, MYLIP, PPIB, GRN, SSR2, TOMM7, VTI1B, TFG, MLF2, MED10, MDH2, QKI, PFN1, FBXO7, MAF1, KDELR3, GDI2, HNRNPK, MRPL51
Column: 41398_2025_3315_MOESM3_ESM.pdf-13-CRTAP

Genes (15): PHGDH, CYB5R2, FDX1, PSMD6, RPL8, SF3B3, SF3B4, COPZ2, CAPZB, EIF3E, FTL, PPP1CA, PTP4A1, CARM1, RPL29
Column: 41398_2025_3315_MOESM3_ESM.pdf-14-EIF4A1

Genes (27): MT-CO3, EEF2, RPL22L1, HDGF, MT-CO2, RPL13, RPS3, MT-ND2, PPP1CC, MSMO1, EEF1D, BTG3, LDHA, CENPF, SCD, SNCG, HMGCS1, RACK1, KPNA2, RPL36A, HNRNPA1, EVL, ST13, RPS10, CCNI, SCML1, MT-ND4
Column: 41398_2025_3315_MOESM3_ESM.pdf-15-Unnamed_0

Genes (10): VAT1, PGRMC1, STARD4, RCN1, CCDC50, VAPA, MZT2B, NDUFB11, HMGA1, TXNL1
Column: 41398_2025_3315_MOESM3_ESM.pdf-16-RPL5

Genes (26): FABP7, TECR, TTR, IER5, RPS20, SEM1, ID3, ID4, BANF1, RPL10, POLR2L, FOS, ATP5F1E, SSBP1, GOLGA8A, EEF1B2, HNRNPM, NDUFA12, RPL23, RPL7, JUN, WDR54, NDUFB1, DNAJA1, CXCR4, KCNQ2
Column: 41398_2025_3315_MOESM3_ESM.pdf-16-KRTCAP2

Genes (24): EID1, EBNA1BP2, DUSP1, CELSR2, NDUFA2, CRABP1, PSMB7, PRDX1, RPLP0, RPS25, UBL5, TM7SF2, IER2, CSNK2B, RPS13, FUS, NUDC, FAM162A, DPYSL3, SRP14, ITGB8, HLA-A, PSMC3, TUBA1A
Column: 41398_2025_3315_MOESM3_ESM.pdf-17-MSX1

Genes (23): STK26, FADS1, MSI2, H1-10, PDPN, CDC20, SMC4, PPP1CC, UBA2, MEIS2, H1-2, RPL36A, RBP1, RACK1, ZFP36L1, NSRP1, EEF2, AKAP12, OSBPL8, PSMD7, RPS10, H4C3, CKS1B
Column: 41398_2025_3315_MOESM3_ESM.pdf-18-Unnamed_0

Genes (26): NT5DC2, SMC2, FILIP1, RPL5, SPCS2, CCDC85C, ST13, ALYREF, FRZB, C11orf58, ANKRD26, SOX2, GDI2, UBC, PRRC2C, ZFHX3, KPNA3, EVL, RBM17, DAAM1, TMPO, AKIRIN1, FDFT1, CDT1, HNRNPA1, EIF4A1
Column: 41398_2025_3315_MOESM3_ESM.pdf-19-HNRNPAB

Genes (24): HSPA8, RPL39, KRTCAP2, MYL6, RPS20, LAMTOR5, PRXL2A, HSBP1, SH3BGRL3, NDUFB9, ATP5ME, ATP5F1E, NDUFB1, EEF1B2, HSPE1, SSR4, OAZ1, TMSB4X, LTN1, MCTS1, RPS25, RPLP0, ATP5IF1, RPS17
Column: 41398_2025_3315_MOESM3_ESM.pdf-19-MGST3

Genes (32): SLC25A6, SAT1, KIF22, SFPQ, RPS3, HNRNPR, WIPI2, TUBA1B, BAZ1A, CEP20, ZC3H13, CD46, SET, GPC3, PTRHD1, AURKB, SCAMP1, MRPS5, DDB2, MAZ, SUGP2, NES, COPS3, SLIRP, CCND2, LIMCH1, IGF2BP2, TNRC6B, TOX3, EEA1, OSBPL1A, SLC38A1
Column: 41398_2025_3315_MOESM3_ESM.pdf-20-EIF3A

Genes (17): RPS13, SELENOH, SEC61G, RPL10, PRDX5, ADGRG1, BANF1, UBE2O, CUTA, RCHY1, SDF2L1, ASPM, BEX1, TECR, PDK1, RPL7, BNIP3
Column: 41398_2025_3315_MOESM3_ESM.pdf-20-PGK1

Genes (31): CMTM6, SUZ12, ORC6, HDAC1, SNCG, G3BP2, VAPA, CDK16, TXNDC12, CARHSP1, HDAC2, MRPS31, DCAF13, NAA50, TCERG1, SOX12, RPL13, CCNI, TSPYL1, NCAPG, PCDH18, LIMS1, SCAF11, NUDT5, PLEKHA5, SLC25A36, GYPC, YTHDF2, VBP1, TMEM47, BRD7
Column: 41398_2025_3315_MOESM3_ESM.pdf-21-VDAC2

Genes (25): ENO2, HNRNPA1, ARL4A, RPS10, TUBB4B, RPL5, EEF1D, CITED2, FGFBP3, ST13, TUBB, RPL36A, VIM, ID4, EEF2, SPCS2, HMGA1, EVL, SNCG, FDFT1, LMNB1, PABPC1, TUBA1B, LDHA, RACK1
Column: 41398_2025_3315_MOESM3_ESM.pdf-22-Unnamed_0

Genes (32): ZNF775, UBA2, TSPYL1, CWC27, YWHAH, APEX1, ACAT2, TPI1, RPL13, COX5A, C12orf57, BZW2, MSMO1, RPS3, INSIG1, NOVA1, ILK, SET, RPL4, TRIM44, ANP32B, COPS6, PRPF38B, CCNI, BCAT1, FHL1, CCAR1, ACTG1, RCN1, MDK, RAC1, PRPF6
Column: 41398_2025_3315_MOESM3_ESM.pdf-23-ZFP36L1

Genes (15): NDUFB9, SEM1, RPS20, MRPL21, SNF8, MT-CO1, BEX1, NDUFA2, RPL7, CCT8, RAF1, SRP14, RPS25, KCNQ2, KIF1A
Column: 41398_2025_3315_MOESM3_ESM.pdf-23-HSPE1

Genes (29): RNF130, EGLN1, PNRC1, CALR, UBC, SMS, BTG1, NSA2, FDPS, NDUFB11, RPS3A, KDELR1, PPM1G, TMEM47, TCEAL8, GORASP2, TSN, TSPAN13, TMEM97, TNPO1, RPL28, H1-10, SSR2, OXA1L, RAN, HDGF, TOMM22, TXNL1, UQCRC2
Column: 41398_2025_3315_MOESM3_ESM.pdf-24-RNF5

Genes (5): MINDY2, LDHB, RPL30, RAB11A, PAFAH1B1
Column: 41398_2025_3315_MOESM3_ESM.pdf-25-H2AFZ

Genes (24): HMGCS1, PPP1CC, HNRNPA0, NOVA1, RACK1, SNCG, RPL13, RPL5, FDFT1, SEC31A, FGFBP3, FADS1, RPL36A, EEF2, HMGA1, LDHA, ACAT2, CCND2, CARHSP1, RPS10, MACROH2A2, RHOBTB3, SEC62, RPS3
Column: 41398_2025_3315_MOESM3_ESM.pdf-26-Unnamed_0

Genes (20): ARMC1, PPA1, ZNF219, ARID4B, SRSF7, NOP53, RPL28, MSMO1, PHF5A, SNRPB2, RPS3A, IGF2BP2, ZNF277, GDI2, TOX3, ACTG1, SERP1, RPL30, VDAC2, H1-10
Column: 41398_2025_3315_MOESM3_ESM.pdf-27-TSHZ1

Genes (28): TUBGCP2, CCT8, MGST3, SEM1, SRP14, PSMC6, RBM28, SSBP1, UBXN2A, RPS25, FOS, POLDIP2, MICOS13, AHSA1, DLK1, CD9, RPS20, DDX27, NIN, MYL6, NDUFB9, RPLP0, CHCHD2, GADD45A, MCFD2, ASCC3, BEX1, DNAJA1
Column: 41398_2025_3315_MOESM3_ESM.pdf-27-PRAG1

Genes (31): TMSB4X, PPP4C, PSMD10, DPYSL3, CXCR4, C1QBP, RPL39, SKA2, ZNF521, EIF4E2, COPS3, HUWE1, ABCF1, DRAP1, CCDC167, FTL, PFDN1, RPL23, SLC25A11, MYH10, RPS13, CIAO2B, ECI2, CAMTA1, HSPA4, TSPYL4, DICER1, MMGT1, CAAP1, VMA22, SLC2A1
Column: 41398_2025_3315_MOESM3_ESM.pdf-28-DDR1

Genes (25): ZBTB18, RPL7, PPFIA1, RBM8A, CALM1, SH3BGRL3, VPS13C, TP53BP1, CISD2, DST, NDUFA2, CBLB, TSLIG3B, RABEP1, IER5, ZBTB16, MYO10, RHOB, PRKDC, RAB8B, KRT10, TMEM258, C6orf62, CCNB1IP1, EWSR1
Column: 41398_2025_3315_MOESM3_ESM.pdf-29-COX20

Genes (25): RNF181, EEF2, TOMM20, FDFT1, RPS10, RPL36A, GDI2, RPS26, VDAC2, CCNI, RACK1, RPL4, RPS3, SNCG, RPL28, RPL13, C12orf57, GAPDH, ARID1A, PKM, RPS8, VIM, PTGDR, ACTG1, RPL5
Column: 41398_2025_3315_MOESM3_ESM.pdf-30-Unnamed_0

Genes (31): ARF1, GNG3, EEF1D, TPI1, NES, SLC25A3, RPL30, RPL29, UBXN1, CDV3, NSA2, SLC25A6, MYL6B, CAMK2N1, TNRC6B, NDUFS8, RPS3A, ALKBH7, RPS5, TUBA1B, RPS15A, RPLP2, PPDPF, ACBD3, INAFM1, TUBA1A, TUBB, MCL1, TUBB2B, EIF3E, GPX4
Column: 41398_2025_3315_MOESM3_ESM.pdf-31-SET

Genes (31): KDELR1, RPS2, NKAP, SRSF4, EIF3H, DCTN2, RPS11, EIF4A1, RPL36, LDHA, VBP1, SUGT1, RPS21, RPS16, IGBP1, IK, RPL21, GNAI2, CSDE1, NOP53, VAT1, FAU, RPL8, IMPDH2, TNRC6C, HNRNPA0, ANP32B, UBC, NDUFB11, VAPA, BUD31
Column: 41398_2025_3315_MOESM3_ESM.pdf-32-ENO1

Genes (31): RPL24, PHB2, CIRBP, CNBP, LSM14A, DAAM1, CIRSR, RAB3A, EIF3L, FDPS, USP14, ARL4C, RPL23A, STMN2, YBX1, HCFC1R1, BBC3, CMAS, LDHB, CNTFR, RPL7A, RPS12, CDC42, ALKBH5, HNRNPH1, NICOL1, COX5A, TXNIP, EI24, PTGES3, RPS24
Column: 41398_2025_3315_MOESM3_ESM.pdf-33-CARHSP1

Genes (9): RPS19, COMMD6, NSG1, HES4, UBE3A, HNRNPR, RPL12, MDK, TUBB2A
Column: 41398_2025_3315_MOESM3_ESM.pdf-34-EIF1

Genes (23): RPS3, NRN1, PPDPF, SELENOW, RPS10, ARLN, ANKRD37, FAM81B, RPL36A, WASL, RPS8, TXNL1, S100A6, SPMIP6, GAPDH, ALKBH5, RPL5, CCNI, CDKN1C, RACK1, TTR, MDH2, VIM
Column: 41398_2025_3315_MOESM3_ESM.pdf-35-Unnamed_0

Genes (31): PTGR3, SLC15A4, RPL28, RNMT, OXA1L, SMDT1, ARL4A, CXCL14, S100A10, TPD52L1, RPL4, BLOC1S2, TPI1, VDAC2, UBE2D2, PSMD8, RPS26, BHLHE40, SEC14L1, AK4, STC2, FAM13A, IER3, RWDD1, GCHFR, SLC13A4, CGNL1, RPL30, ALKBH7, EIF4EBP1, PRTG
Column: 41398_2025_3315_MOESM3_ESM.pdf-36-FAM183A

Genes (31): RPS15A, RPL13, VAPB, IGSF21, CCAR1, CPNE1, EIF3E, CIRBP, FOLR1, CHCHD5, LCA5, C19orf53, DNAJC7, EIF1, TDRD3, GUK1, PDZD8, KMT2E, CNKSR3, YBX3, RPL22L1, EEF1D, ZCCHC7, MED10, CFAP276, RPLP2, NDUFB10, ZFAND5, COX5A, ANP32B, SUCLG1
Column: 41398_2025_3315_MOESM3_ESM.pdf-37-GDI2

Genes (32): OTUD3, ENO2, SFRP1, RPS3A, CXXC5, CYP27A1, RPS2, KISS1R, GHITM, CCND2, IER2, FTL, DLK1, COPS2, PAK2, MPC2, RPL34, EMC6, JUND, HIPK2, LENG8, BAX, PAM, RRAS, NSFL1C, MALSU1, ACO2, CSTB, UQCRH, ATP6V1F, OSBPL1A, CD9
Column: 41398_2025_3315_MOESM3_ESM.pdf-38-H1FX

Genes (25): AP2S1, BTG1, RTN1, IMMP1L, RMI1, TMEM134, FAU, NACA, SEC63, ARMCX3, CCDC6, EDF1, EVL, RPL36, RPS19BP1, MOSPD1, ATOX1, KCNMB4, RPS28, SERPINF1, RPL9, GMPR, IMP3, ME2, EIF3L
Column: 41398_2025_3315_MOESM3_ESM.pdf-39-SLC25A5

Genes (30): RBPJ, DPCD, POLR2C, PRDX6, MXI1, LTAP1, CNOT1, PCNP, TOMM20, EEF2, MRPL4, APH1A, BTF3, EIF3G, BRWD1, SDHA, UBC, LETMD1, UBE2M, MRFAP1, RORA, HAX1, EIF3D, SKP1, MIMS1, CLMN, SRSF4, RPL35A, SLC25A6, OCIAD2
Column: 41398_2025_3315_MOESM3_ESM.pdf-40-G

Genes (9): ARID5B, DGUOK, UQCR11, RPS24, ATP1B1, RYBP, SDC2, VEGFB, RTRAF
Column: 41398_2025_3315_MOESM3_ESM.pdf-41-TNRC6B

Genes (25): TUBA1B, ECEL1, GPC3, HSD17B2, SMCO4, PCP4, APOE, HOPX, CDO1, ARL4C, CRABP1, TMEM88, CA2, HTR2C, TTR, SLC17A8, MITF, SLC3A2, RPS10, ATP11C, CLDN5, LAMB1, COTL1, CTNND2, RPL36A
Column: 41398_2025_3315_MOESM3_ESM.pdf-42-Unnamed_0

Genes (30): RPS3, PPDPF, FAM81B, SELENOW, STK39, EEF2, OSBPL8, PDPN, MT-CO3, GABRA3, RAI14, IFI6, CXXC5, MT-CO2, NTNG1, IFI27L2, IGFBP7, FRMD4B, TUBB, CALR, RACK1, RPL22L1, SPATS2L, ATF5, LYPD1, RBM47, SLC5A6, SERPINF1, COLEC12, NENF
Column: 41398_2025_3315_MOESM3_ESM.pdf-43-CHCHD10

Genes (29): RPL39, TTYH1, ID1, HSPE1, IER5L, COX8A, NFIB, HSBP1, H1-0, RPS20, SPRY1, BASP1, MAP2, TECR, PFDN6, COPS9, TCF4, HSPA1B, MT-ND4L, PTN, RPS25, NES, UBE2S, WSB1, RPS13, IER5, FJX1, SEM1, RBM8A
Column: 41398_2025_3315_MOESM3_ESM.pdf-43-OAZ1

Genes (31): VAT1L, SHTN1, N4BP2, ANXA2, PCSK1N, MEST, DZIP3, SLC25A6, SH3KBP1, WASL, IGSF21, KCNJ13, CASK, KIF23, TSPAN4, TRPM3, RGS2, EIF4EBP1, SULF1, EBP, CNKSR3, TIMP3, COL18A1, PODXL2, GULP1, TSPAN13, GCC2, APLP2, TPM1, RBMS3, SIX3
Column: 41398_2025_3315_MOESM3_ESM.pdf-44-PRPS1

Genes (31): RPLP0, ATP5ME, HES4, FHL1, TSPO, DDIT4, ARX, ARRDC3, HSPA8, FNBP4, IER3, RPL23, GOLGA8A, VEGFA, GCNT1, H3-3B, NDUFB9, PGK1, RPL38, BANF1, PLEKHA5, BEX1, JUN, FAM133B, TXN, PHLDA3, POLR2K, PRDX2, CAMTA1, SEC61G, RPS15
Column: 41398_2025_3315_MOESM3_ESM.pdf-44-HES1

Genes (28): CEBPB, PPP2R2B, SEZ6L2, LHFPL6, KCTD8, MRPL41, RIDA, RAB4A, LDB2, PABPC1, PRAF2, OSBPL1A, C1orf54, DCX, NDUFB5, ST13, EML1, DOK5, SLITRK5, HNRNPA1, SEC11A, PALS1, MPST, EGR1, EVL, SCML1, SLC7A8, GPM6A
Column: 41398_2025_3315_MOESM3_ESM.pdf-45-SLC16A9

Genes (27): INSIG2, SNRPD3, FAM162A, RPL7, BTG1, EGLN3, NELFB, TCEAL2, RPL10, SF3B6, TGIF1, RHOU, DYNC2I1, PTPRZ1, ATXN10, EIF4B, PSMB7, SOX2, HLA-E, PRDX1, PKM, CDH4, ANKRD12, SON, PTGES3, ARLN, PTTG1IP
Column: 41398_2025_3315_MOESM3_ESM.pdf-45-RALGPS2

Genes (8): BCAT1, GPX7, SOX12, TAGLN2, CKS1B, HADHA, VDAC2, ADSS2
Column: 41398_2025_3315_MOESM3_ESM.pdf-46-UQCR11

Genes (31): IGFBP2, SPCS3, CCT8, PFDN1, TCEAL7, GFUS, ENO2, BZW1, SYT11, MARCKS, PEA15, KLHDC8B, UBE2G2, GUK1, HELZ, SSBP1, ATP5PO, ATP5MK, USP7, PPP2R1A, DYNC1I2, CSRP2, FNBP1L, CCS, CELF2, EFNB2, BCAP31, TET1, NDUFA2, PALLD, HNRNPA1
Column: 41398_2025_3315_MOESM3_ESM.pdf-46-PFDN2

Genes (5): MRPL13, ST13, ELAVL3, TATDN1, SELENOK
Column: 41398_2025_3315_MOESM3_ESM.pdf-47-IGF1

Genes (28): ARL6IP1, NF1, FAM181B, TMOD3, USP47, ZNF579, ID1, IRF2BP2, EIF3E, PAM, BNIP3, LMO4, SPARCL1, LPL, AK4, AP1S2, CTDSP2, UBL3, CKS2, PRNP, DHRSX, SPCS2, LHFPL6, RPS10, CAPZB, NFIA, HADHA, AP2M1
Column: 41398_2025_3315_MOESM3_ESM.pdf-48-Unnamed_0

Genes (27): TOMM22, UBLCP1, IFT52, PTMS, XPA, RPL13, DCTN3, IRF2BPL, RACK1, ACTG1, MEST, SLC25A1, GALNT11, ZFP36L1, MZT2B, MRPS6, TUBB, RHEB, CCNI, BRK1, TAX1BP1, VIM, UBE2N, IFITM3, TPM1, LRATD2, SMAP1
Column: 41398_2025_3315_MOESM3_ESM.pdf-49-SH3BP5

Genes (27): ATP5IF1, HNRNPF, ATP2B1, GPR107, RANBP1, IGF1R, CDC40, MXRA8, ATP5MC2, AFF4, NELFB, TMCO1, MAP2, TIMP1, LAMTOR4, PRDX1, COPS9, CADM3, EIF5B, COL1A2, TMEM59L, MT-ND5, PPIA, BZW1, TXN, HNRNPM, STXBP3
Column: 41398_2025_3315_MOESM3_ESM.pdf-49-VCAN

Genes (28): MAD2L2, RLF, PRAF2, SUMO3, RPS3, PGLS, BOD1, MPI, TCEAL1, PLTP, CD83, USP9X, CDC50A, GOLGA7, RPS15A, IGBP1, PCBP2, KATNBL1, SDHC, CFL2, SERPINF1, TUBB2B, EEF2, RPL5, PRDX3, KAT6B, ZFYVE21, UQCRC2
Column: 41398_2025_3315_MOESM3_ESM.pdf-50-SNX6

Genes (27): CZIB, DFFA, CIAO2B, CLTC, MT-CO1, CD63, CSNK1G3, HSPA8, RPS9, MCMBP, NAPA, NDUFB9, POFUT4, FEZ1, DLK1, HNRNPDL, ALDH5A1, ACIN1, TMEM109, TCP1, GPBP1, NRDC, PRRC2B, IARS2, UFM1, CCNL1, SERF2
Column: 41398_2025_3315_MOESM3_ESM.pdf-50-DNAJA1

Genes (30): CAPN2, RDX, SDCBP, SSBP4, APPBP2, CLTB, NFYB, ITGA6, PITHD1, SMIM30, RBIS, BRD4, SEZ6L2, OLA1, CCBE1, DYNC1I2, BASP1, GTF2H5, LIPA, SLC25A6, VAMP3, UQCRFS1, SUPT5H, CALR, DNER, FGFR2, PNRC1, LTAP1, AK6, CRYL1
Column: 41398_2025_3315_MOESM3_ESM.pdf-51-SKA2

Genes (21): NOL7, NDN, PARK7, SELENOH, GAR1, OXSR1, SOCS3, HSP90AB1, TCEAL9, ATP5F1B, MYL6, GNA13, GLYR1, MRPL13, LSM4, DNAJB2, MAGEF1, HSP90AA1, RPP14, FUS, MRC2
Column: 41398_2025_3315_MOESM3_ESM.pdf-51-RANBP2

Genes (30): RPS26, DCTN2, DMAC1, DNAJA2, MYADM, MTDH, TSR3, FEZ2, PCNP, TIMM9, EVL, USP1, PPDPF, DALRD3, METTL26, CFDP1, RAB8A, TOP2B, UQCRC1, PRDX6, NAA38, CNN3, HOXA3, UBE2E2, FAT3, NDUFV2, PPP1CC, ZBTB20, RPL29, CBY1
Column: 41398_2025_3315_MOESM3_ESM.pdf-52-TCEAL4

Genes (30): SNX3, MLF2, RPL21, ZC3H13, ENY2, FAU, EIF3G, FDX1, TOMM20, ILF2, NDUFB11, TMEM65, SEPHS2, SNRNP70, SAT2, MAP1B, RPL30, RSBN1L, SMIM15, RPL36A, TMEM259, PYURF, ZFAND5, ATP5F1D, PSMC3, GAPDH, NDUFB10, CCNY, TXNL1, TMEM134
Column: 41398_2025_3315_MOESM3_ESM.pdf-53-ERCC6L2

Genes (27): RPLP1, ADD3, SSR2, NDUFB5, DZIP3, RPL28, RPS2, RAP1A, PFDN5, EMD, OXA1L, ANP32B, CPNE2, RAC1, RPS28, ATP6V1G1, CCDC174, SELENOW, FGFR1OP2, USP8, RPL34, CCND1, ASH1L, RPLP2, MRPS34, UXT, CD276
Column: 41398_2025_3315_MOESM3_ESM.pdf-54-KCTD6

Genes (30): UBXN1, ATP6V1C1, MYL6B, XPNPEP1, ZFR, ROMO1, RPS7, TLK1, RNF7, BMP7, COTL1, SEC11A, PSMB2, ERGIC3, TMSB10, NOP10, ATP5F1C, FAM162A, EMC9, GAS1, ZDHHC4, MBTPS1, HMGCLL1, RPS3A, PJA1, EIF1B, AUP1, EEF1A1, UPF3A, RPL12
Column: 41398_2025_3315_MOESM3_ESM.pdf-55-RPS8

Genes (18): TSPAN3, NDUFS8, GNAI2, SET, TPI1, EBPL, SYPL1, KIF5C, ASF1A, CMTM6, EIF3L, ARL8B, RPL7A, SLC25A5, RPL11, RPS24, PHF20L1, RPL35A
Column: 41398_2025_3315_MOESM3_ESM.pdf-56-ZYX

Genes (12): VPS13B, ABCC10, SGO2, DDX56, EFNA1, HSPB8, CYB5R1, C10orf95, STK17A, CENPF, JAG1, IGSF8
Column: 41398_2025_3315_MOESM4_ESM.pdf-5-AGPAT2; 41398_2025_3315_MOESM4_ESM.pdf-5-ENSG00000169692

Genes (68): DKK2, RNGTT, PROS1, MRPL46, MYH7B, COL6A3, TMEM64, KCNH1, ATP6V1H, DDAH1, ENTREP2, TMEM266, ACTBL2, EBF4, MIPEP, NTNG1, SELENON, CDR2L, GFOD1, FAM9B, ISM1, CCR5, ZFHX4, ABCA4, GPR150, MAGI2, TBX3, WDR31, CATSPER3, TMEM158, XRCC6, CENPF, SPTLC2, MTUS2, R3HDM2, COX6C, SCARB2, GPX6, CTSO, AUTS2, PLD1, NAF1, HACE1, COL2A1, SH3RF3, ITPR1, HUNK, SULF2, LEF1, FANCC, SLC3A2, SEPTIN6, NECTIN1, SNX5, DAPL1, TCF12, UBE2F, PSAT1, SPTBN1, SMARCA2, LRIG1, LPAR3, GATM, NUFIP1, RAB28, KIF5C, LRMDA, AXDND1
Column: 41398_2025_3315_MOESM4_ESM.pdf-6-Unnamed_2

Genes (70): ADAMTS6, BRINP2, ANP32A, SULF1, NTM, PDLIM4, BBS4, SEPTIN9, TRABD2B, KIAA2012, FMOD, STAT1, EPB41L4B, OSBPL3, RREB1, C12orf42, C1orf87, SMAD9, MORN4, KIFAP3, HAS2, TTLL4, SULT2B1, AIMP2, FAM178B, EDAR, CAND2, CCDC40, DIAPH3, ACE2, APP, FILIP1, TSPAN18, FBLN1, C20orf203, PTPN9, SERPIND1, TSHZ2, SVIL, HDAC2, PDE4D, KLHL27, COL5A1, ILF3, CARMIL1, ITGA1, NMNAT3, PLXNA1, PARP1, LINS1, LAYN, EMCN, TENM4, ADAMTS17, MLLT1, CACNA1I, JAKMIP2, PGM5, SCN4A, ETS2, TALDO1, PPM1H, LRBA, VDAC3, KIF4B, TENT5C, CHGB, MLLT3, SHROOM3, EXT2
Column: 41398_2025_3315_MOESM4_ESM.pdf-7-ENSG00000222459

Genes (61): THOC1, LGR6, EHD4, HINT1, PCMT1, ATP1A1, ZNF474, PLOD2, NDUFA12, SOX5, FAH, EEF2K, CA8, NMD3, SHMT2, SHC3, ATG10, HS6ST2, ZNRF3, HCN4, GSDME, TTC39B, STRIP2, GPCPD1, ARID5A, BCAR3, RIMS1, MCC, TSPAN5, CNIH3, ALX1, MRC2, ROR2, PPP1R2, BMP2, MED1, FAM107B, PAPSS1, IMPDH1, HAS2, LARS1, FSTL1, GRIK4, B4GALT4, MRPS18A, CCR9, COL15A1, CD4, CSPP1, ASIP, THADA, ARHGAP6, NRXN1, TENM3, TIMELESS, PAGE4, ASTN2, ITGA9, FMN2, MAPK4, SAP130
Column: 41398_2025_3315_MOESM4_ESM.pdf-8-ENSG00000105197

Paper: PMC11947122
